Source: Rummagene, which extracts columns of genes from supplementary tables. Genes are given as human symbols even where the study used another organism, and not in the table's order.

Genes (26): NCAPD2, LMNB2, MCPH1, ZNF335, NCAPH, CDK6, PHC1, CPAP, CEP135, MFSD2A, WDR62, CIT, SASS6, CDK5RAP2, ANKLE2, WDFY3, ASPM, NUP37, TRAPPC14, KIF14, CEP152, STIL, LMNB1, COPB2, CENPE, NCAPD3
Column: brainsci-11-00581.nxml--Disorder
Caption: severe phenotypes compared to cell cycle dysregulation in IP cells. Accordingly, as shown in **Table 1**  MCPH genes (February 2021)MCPH1MCPH2MCPH3MCPH4MCPH5MCPH6MCPH7MCPH8MCPH9MCPH10MCPH11MCPH12MCPH13MCPH14MCPH15MCPH16MCPH17MCPH18MCPH19MCPH20MCPH21MCPH22MCPH23MCPH24MCPH25MCPH26MCPH27

Genes (25): PHC1, KIF14, ASPM, CDK5RAP2, MFSD2A, NCAPD3, WDR62, NCAPH, CIT, NCAPD2, CDK6, CEP152, LMNB1, CEP135, CPAP, CENPE, STIL, COPB2, SASS6, KNL1, ANKLE2, WDFY3, NUP37, LMNB2, TRAPPC14
Column: brainsci-11-00581.nxml--Protein

Paper: PMC8145766
